Source: Rummagene, which extracts columns of genes from supplementary tables. Genes are given as human symbols even where the study used another organism, and not in the table's order.

Genes (41): XIAP, PRDX1, COTL1, PCMT1, DNAJB6, TSC22D4, PCCA, FMR1, TSC22D2, PREX1, PPIA, PFN2, PALLD, PC, CIZ1, PCCB, UBE2L3, NRBP1, PPP2R2A, PRDX3, PSMD1, HELZ, TNRC6A, P4HB, TXNL1, ACAT1, DCUN1D4, ALPK3, ELOC, PRDX2, TAB2, ALDOA, ARGLU1, MCCC2, ACACB, PARK7, SPTBN5, ELOB, TSC22D1, CFL1, NACA
Column: 41388_2023_2594_MOESM2_ESM.xlsx-Table_S1-Gene_Name
Caption: While MS has been previously used to identify NRBP**1**  Supplementary tables

Genes (2171): MOB1A, WFS1, PABPC1, RACK1, ATG2A, ATAD1, MATR3, CPSF2, SRSF1, EFHD2, BIN1, PDS5A, IFRD2, PTTG2, OXSR1, EXOC5, MFN2, APOO, LBR, ECE1, DCTN1, RSRC2, EMC2, RAB14, SOCS6, BOLA3, NELFE, CLIC1, TRIP12, UQCRH, DFFA, TF, CRADD, KIF2C, NXN, MAK16, KIF2A, PPIL1, SPAG7, PKN1, NUP88, CPSF7, CHAF1B, NOP2, EIF3I, EXTL1, RAB43, UQCR11, SRRM1, PPCS, WDR74, UBTF, NCK1, PNO1, GTPBP4, ERP29, UQCRQ, SMU1, CDC27, SAFB2, PRPS1, PPM1A, AAGAB, G3BP2, STK10, LMTK2, NUBP2, SFI1, VDAC3, HMOX2, TOR4A, H2AX, PPT1, VTA1, MAT2B, GALE, PGM2, MSH2, BCAR3, STK39, RGS10, MPRIP, MYO1B, AUP1, OLA1, MCMBP, MAP1B, WDR3, NCOR1, MED29, EMC4, NOLC1, ACSL5, PALLD, DHFR, PPP1CA, PDIA6, RHEB, DOCK5, HIBCH, UBQLN2, WDR82, NGLY1, PRC1, UNC79, DDAH1, ICMT, MEA1, FOXK1, MBD2, NSUN6, SKP1, LPXN, STIP1, NANP, MET, ACBD5, GNA11, PSMD5, CSTF1, BRWD1, CNDP2, DIS3, SRPK2, ACAD9, PPM1G, TIMM13, PTK2, RGPD4, NUP85, NCKAP1L, DCP1A, CSRP1, SEPTIN7, FHL2, CARM1, NUP62, SOAT1, SF3B6, NACC2, CDIPT, WDR77, RPP30, UBE4B, PGAM1, PMVK, TSN, SPCS2, BAX, EFL1, PAFAH1B1, AHSA1, FXR2, DNPH1, KIFBP, IMPA1, AAMP, EEF1A1, OPTN, VPS53, GALK1, PREB, NIPBL, RALY, AMPD2, MESD, RASA3, PABPC4, WBP11, QSOX2, PHF3, COPG2, EIF2A, DHRS7, PAWR, NUP35, ILF2, PPIF, EXOC6, PSME2, ACSL3, GSTM1, BTAF1, RFTN1, DPY30, TOR1B, PALM2AKAP2, RPN2, CWC22, IGFBP4, SDHA, PCNP, TMED4, GSK3A, DDX47, TTI1, SAAL1, ECI2, FLOT1, ATOX1, ESYT1, RSU1, DDOST, CNPY2, MOGS, HMGB2, SF3B1, LARP1, ELOC, MAZ, PLK1, RBM28, MZT1, FRYL, ACADM, MARK1, SF3B4, SCRN2, CPSF3, KIF22, EMC7, NLE1, HEXA, NOC3L, MTPN, CRKL, BMS1, RGS3, UBXN4, RIOX2, ACBD3, SRPRA, HSD17B10, SIL1, POMC, CRK, RYBP, PSMG1, NDC80, REEP5, DCTN5, CEP41, GPX8, EMD, TMA16, GLTP, COPS6, CENPC, OGA, CCAR1, EIF3B, IDH3A, GFPT2, TBCC, IPO11, COX17, CDK12, MDC1, TRMT1L, AIP, STRN4, RBMX, HYDIN, CCS, SCO2, CSRP2, ALDOC, SLBP, CSTF3, FKBP2, CCAR2, NUMA1, TTC27, ESF1, SYAP1, PPIH, TMX2, RAB1A, NQO2, CHD2, DDX10, GAMT, IMP3, NUDT21, ZYX, EIF3G, ETFB, SSNA1, MRTO4, OSTF1, POLR1D, GNL3L, UGDH, DDX27, HM13, TMOD3, TLN1, RRM1, SEPTIN9, ERCC3, PARP1, TKT, RBM42, DUS3L, SMNDC1, NUP54, ADIRF, CORO7, TRAF2, PPP4R2, SACM1L, SRRM2, KIFC1, FN1, LARP4, GRWD1, SMAD3, COA3, MASTL, EIF3J, RING1, DPP3, KDSR, NFKB2, NEK9, TAOK2, AATF, TLK1, CUL4A, SRSF7, FXR1, PABPN1, IPO7, DCPH1, MSI2, RCN2, TAMM41, WDR5, SMC1A, IL3RA, ENSA, UPF1, MEMO1, TRAP1, SEPTIN3, COX6C, PRDX2, ACTN4, AP1G2, STING1, ATXN2, ASCC3, PVR, KIF5B, SPC25, WDR62, COG1, DCTN2, VPS51, AAK1, RPF2, CFDP1, STRN, BAG3, CIAO2B, SNX17, OVCA2, KNOP1, EEF1G, PFDN1, MICU1, PTMS, CBX5, WDR44, C2CD5, MCM6, SYNC, HACL2, NME2, LARP7, VAMP2, PALS1, NONO, PPP6R1, SIN3A, PSME1, EDC3, TACC1, PRPF19, GRB2, U2AF1, MYCBP, AP3D1, ITM2B, VPS25, NOP14, COL4A5, SPCS3, P4HA1, DHCR7, PANK2, IFIT1, FOXN2, DDX24, ERO1A, EEF2, ZC3H4, SZRD1, NOP10, KDM3B, HNMT, TYRP1, UBXN7, SEC13, RIF1, AKAP8, EBF2, GNAS, EGFR, CDC42BPB, DENR, TRUB1, N4BP1, HMGN2, VAPA, VPS29, GNAI3, HOOK3, ELL, RAP1GDS1, PRPF31, ATF6B, LDHA, STK3, HNRNPL, STK4, PRKDC, TRRAP, DDAH2, NOB1, RTN4, PEX14, GBF1, AJUBA, DDX50, PPIL4, HIP1R, NUDT3, NDRG1, VMA21, STX18, PLAUR, SCYL2, LAMB1, NFKBIE, NUFIP2, FLNA, CHMP5, G6PD, AHCTF1, MBD3, AGPS, TMX3, TEX10, LMAN1, SUN2, MYL3, GTF2B, NUP98, PEX19, NEMF, RFC1, ECSIT, MZT2B, CHP1, ELOB, CYB5B, CD44, CKS2, CLPB, CDCP1, STX5, NAA15, ENPP4, YRDC, CDV3, PDE2A, RIN1, NASP, FANCM, CDYL, MED21, MNT, RAB2A, KRR1, ALG8, SNRPD2, SDC4, HAGH, PSMG4, UBE2A, BACC1, PAK2, EVC2, C1QBP, TMA7, FADD, CDK4, SUZ12, AAR2, VRK1, MYO1E, BLVRB, MYDGF, INF2, TCEA1, LGMN, PHF5A, SLC30A1, TWF2, GNL3, STAT3, PSIP1, ECT2, SF3A2, DHX16, PDCD11, POP1, DNM1L, CPNE1, MRPL58, CDS2, LMAN2, EMC8, ERAL1, TBC1D32, AHCY, NME7, CCNH, SCYL1, TFPI, WDR55, DOCK7, SNTB2, CUL5, MGME1, HCCS, MYO9A, PAF1, PTTG1, NDE1, CNOT1, MED15, OARD1, HTRA2, GNPAT, TGM2, ISCA2, NCBP3, PURB, RAB34, NRP2, BCAP31, ALDH2, DKC1, ELOA, ARPC2, RBM5, FUBP1, DOK1, RAP2C, DPM1, ENAH, PAIP1, DHX32, NUDT5, SMAD4, OAT, STX10, GSTK1, BCAS2, STAM2, DCAF7, LRWD1, NAT10, CCDC51, YAP1, BUB1, NOL11, TBCA, RBM34, SRCAP, CAP2, SAR1B, PREP, ISOC1, TCF25, GFM1, DDX5, HMGA1, HNRNPM, CNOT3, GSTT2, RAB23, PRPF18, MCM4, GOLM1, RAI14, TOMM7, TRIR, EXOC4, CD276, ACAD8, SNF8, LSM12, UTS2, BUD31, GNS, SMG6, GSTP1, SGTA, SRPK1, SETD3, NR3C1, ANXA6, ANLN, POLDIP3, RTF1, SNRPD3, CHUK, NOL6, RHOT2, ERP44, FIS1, ERH, GPRC5A, FAF2, MBD1, ACOT9, SNX12, GNPNAT1, TIMM50, CUL2, CIAO1, XAB2, CRTAP, SRPRB, ZNRD2, RAB6D, AP1M1, NOSIP, TNPO1, SENP3, DNAAF10, CASP8, PA2G4, TPP2, DDX6, ILKAP, PDCL3, UMPS, UBE2S, BCAP29, CTR9, TP53RK, ECI1, JUN, CRIM1, PPP1R13L, CHKA, UBC, TBCB, TOMM40, EIF3H, FKBP5, SYPL1, STAG2, FLII, RAD18, SND1, GPN3, OSGEP, DIDO1, RAB8B, ERBIN, TAB1, SRP68, SRA1, BOLA2, SLC25A10, DHRS4, FRMD6, TMCO1, ATXN3, PPIL3, XRCC1, RRP7A, SURF4, MALT1, SPART, CSE1L, ATAD2, MED16, TXLNG, UBR4, MTX2, SART3, ATXN10, RHOC, HINT1, MTHFS, TMF1, CAND1, RRS1, PAXX, BANF1, WDR47, HAT1, NDC1, MFF, PIN1, PLEK2, CCNB1, DOCK9, TMED7, NFIC, MAP4, LIMD1, PRRC1, CALU, HUWE1, YLPM1, AURKB, ECPAS, CSN3, UBA1, CDC42, BZW1, RNF20, NOL3, SNRPA, CGAS, VAMP3, VAPB, POLR1C, DHX38, GPAT3, FTO, STMN1, FARP1, GMFG, LYRM7, RPP40, CDK5, HK2, COMT, PACS1, DNAJC19, BRD4, POLR2B, NPC1, NELFA, TJP2, VDAC2, NOP53, HNRNPF, SRP19, HMGB4, APLP2, UBFD1, PPWD1, DDX42, CAB39, CDC42EP3, ADAM7, URM1, FDPS, ALCAM, S100A6, IFIT5, ATP5PF, SKIC8, PLOD3, CCN1, AP2A2, AP2B1, PARVA, SUN1, IKBIP, TAF15, RBM22, CMC2, PUDP, CDCA3, ADK, ACYP1, TES, UACA, PFDN4, ZC3HC1, RBM6, LAMP1, MYH10, PRR14, GNL1, IGBP1, GSPT2, DCUN1D1, PROCR, PELP1, RBM3, CIRSR, CSNK2B, ATP5F1E, RIOK1, NMD3, TIPRL, PWP2, IST1, RPRD2, PRAF2, GINS4, PARG, MIF, SORBS3, PRMT1, LMNB2, KNTC1, TTC4, TPBG, EEF1B2, GSTO1, AKAP1, POLR1G, GID8, ARF1, STX7, HMGN1, PTGES2, EEA1, GSX1, COIL, ZW10, EIF3F, MMGT1, ABCF2, ACOX1, ADAR, CAPG, HEXB, PSMF1, KHSRP, FSCN1, MYO5C, RAD21, BRD2, PSME3IP1, OXA1L, SPECC1L, DERL2, VMP1, BRAP, SCFD1, GLE1, BPNT1, IFRD1, MT-CO3, HYOU1, DEK, PRCC, C9orf78, EIF3K, RBMS2, HDGF, SF3A3, BUB3, COX5B, GBP1, RAB7A, ANXA2, PUM3, RPAP3, MT-CYB, BZW2, GLMN, APOB, HCFC1, CWF19L1, MRM1, SGTB, ESAM, NUMB, BCAT1, SCRN1, FOSL2, AP1B1, PHB1, CEP97, OSBP, ANXA11, MRM3, ARL8A, ACTG1, PDS5B, KIF15, SF3B3, CDK7, PDIA4, CPSF4, UBE2M, MYL6, GP1BA, ASPH, TRA2A, NUP37, HADHB, NEDD4, MAP1S, AAMDC, SET, FYTTD1, SUPT20H, ATP6V0A1, TBCE, KLF16, CDC20, RAB5C, PPP2R1A, SRP72, PCF11, STAM, FUBP3, EPS15, RASAL2, LUZP1, SNX6, LSM4, RBM10, BOP1, DCTD, TRA2B, RAB32, ETFA, MTPAP, PRKRA, PPID, RFC3, MXRA7, SPTBN1, LAMP2, THOC3, CMBL, AGFG1, SEC63, CSPG4, NAA25, THOC1, RAB8A, NSRP1, COG2, DBNL, H1-10, MEAK7, AGO2, PEF1, PML, ANAPC5, EXOC7, CALR, ENY2, CDK1, NCEH1, PTH2, MICU2, SPAG9, TFRC, CWC27, MCAM, TFG, RAC1, QSOX1, KLC2, TIMM29, UBAP2, KIF11, EDF1, DPP9, ATP6V1D, DCUN1D5, ILF3, FNTA, BAG5, CHCHD4, PRDX5, UAP1, TTI2, VTI1B, GTF2I, WASF2, LYAR, LDLR, UTP3, SRSF4, LIN7C, TIMM8B, CALM3, TTC38, PSPC1, DCAF1, DHX30, HSPA9, FLNB, RPN1, PYM1, GLRX5, COA4, RHOG, CLIP1, COPG1, STRN3, NGDN, DHRS1, POLR1E, TSR1, UBE2Z, NEK7, TPRG1L, EWSR1, NTPCR, VRK2, SYNE1, COPS5, DNMT1, ARL8B, SMARCB1, PLCH1, POLR2D, UBA5, TIMM23, TELO2, ATG3, HNRNPK, CD2AP, SELENOI, SNX16, FLOT2, NFS1, RCOR1, RTCA, ALG5, NTM, TOMM34, HGS, DHX8, PPIP5K2, DESI2, NOP58, RBM12, WDR26, TTK, HNRNPD, SON, CEP55, GMDS, PDE12, DPM3, HBS1L, DRG1, UBXN1, PLCB3, CHMP3, ITPA, TMED2, TTC1, PSMD2, MTA2, ARF5, MKRN2, IDI1, NUCB1, PHAX, TOX4, YIPF3, PBK, SCFD2, AIMP2, TMED9, DDTL, IVD, BICD2, TPRKB, GSK3B, ALDOA, LMF2, CIRBP, MYLK, BRK1, CRBN, PARD3, KMT2A, API5, NT5C3A, CAP1, COASY, HMGB3, FHOD1, CD9, RRP15, NBEA, DHX29, AURKA, MAVS, VASP, DDX54, CHMP7, SUGP1, WDR76, UIMC1, RSF1, TOMM6, AP1G1, VPS35, AP2M1, HMGB1, CRLF3, MRS2, MLLT1, MYG1, PDXK, PON2, RAB5A, PSME4, DSG2, GSTM3, ABCF1, DR1, PPIG, RAB13, NPM3, ARF4, BAG4, PRDX1, PODXL, NOL9, WASL, SRP54, HEBP2, EIF1, GPX1, CWC15, KLC1, RBP2, DHX15, PYGL, SELENOS, STMN2, ABCE1, TRNT1, SF3B2, POLR2I, MAIP1, BLOC1S1, CALM1, CBX1, PLOD1, SMC4, MTCH2, DOHH, ACTB, SYMPK, BAG2, NCDN, PDIA3, RIPK1, ACTC1, THOC2, BROX, IWS1, ANXA3, UBE2N, ERI1, MSRA, TPM4, CDC73, DNPEP, PRORP, SMAP1, BCAR1, GMPPA, CROCC, TNPO3, LASP1, NIT2, CALD1, RBM8A, CARF, PHF6, CCDC6, TRIM4, ADH5, POMP, TMX1, GIPC1, LIMS1, FBXO7, ATP6V0C, CKAP2, CKAP4, FAM3C, CCN2, BRCC3, SFPQ, IDH3B, NOM1, NUP93, SCN2A, CNN2, PPDPF, DDX41, MYL9, WRAP53, NCBP2, LSG1, COG3, UNG, LSM8, PDCD6, MCFD2, PLCG1, HYI, TACC3, PPP5C, CASP3, SYF2, CSK, XPO1, DHX9, EHBP1, LEMD2, UBE4A, SNX3, SAMM50, RB1, PLD3, CDK2, PRDX4, EPG5, SYNE2, LPP, ADNP, ATP5ME, PBDC1, ACACA, MCM2, WDR36, MYL1, PRPF3, STX12, GANAB, BDH1, NSL1, RPL14, CCND1, PSMD1, PHB2, RFC5, RBBP6, RBM4, ZFPL1, HK1, PIGS, KANK2, MTDH, PCM1, RELCH, G0S2, SYK, GMPPB, HEBP1, HDHD2, GPKOW, TBL3, NAA10, ANXA4, EIF3E, COPS7B, CPSF1, TBCD, GON7, ROCK1, IFIT3, SCPEP1, UBR2, SMAP2, CPNE3, SRRT, GPHN, LEO1, DCPS, GLYR1, ZFR, RAC2, SCP2, TOP2A, PNPT1, PNKD, HDHD5, CAV1, DRG2, MANF, NHP2, SBDS, VPS4A, ORC5, FBXO22, KDM2A, PGP, LUC7L, NEDD1, GOPC, NUBP1, PNMA1, CDC37, SYNPO, ABCD2, FIBP, B3GALT4, DAXX, UFC1, RNASE8, YJU2, PTER, QKI, ILK, FABP5, SRSF5, AXL, KPNB1, HDAC1, CKS1B, NUSAP1, EPN1, EHD1, SCAF8, MTX1, GCN1, CNPY3, HSPB1, CD59, ELMO2, KNSTRN, BRD3, ARF3, DNMBP, PSMD6, PSMD3, BNIP1, NOMO2, ARL2, IDE, RBX1, DDX18, MED4, TRMT1, UFL1, VAT1, DIP2B, SKA3, RUFY1, U2SURP, SNW1, NAA50, GHITM, MBOAT7, CD8B, RSL24D1, SAFB, SSBP1, IPO4, STAT1, AVL9, ACAA1, PEPD, RAB18, GET4, UQCRB, NME1, PCLAF, RAP1B, HDDC3, PLEC, CDCA5, ARL6IP5, RBM17, SUPT6H, KIF23, GCDH, PNPO, THOC6, SAMD9, ARL1, IGF2R, PKP3, BAZ2B, NAMPT, LTN1, RP2, TRIP10, SMG8, EBNA1BP2, MT-CO2, HLA-C, HINT2, NT5C, DDX52, PSMD4, LSM7, UBA3, CZIB, USO1, NEDD8, CEBPZ, BID, ECH1, ACLY, GLOD4, IPO5, CXXC1, TBL2, COX7C, MOCS3, NRP1, MTX3, UBL4A, STK24, SRSF3, TRAPPC14, ABCD3, OSTC, XPO6, HDDC2, MCTS1, FRG1, RRP1B, EIF3C, STOM, MLEC, LSM6, VAMP8, SNX5, FCHO2, RPE, UTP4, SERPINE1, EPHB2, FLNC, FBH1, TXLNA, NUP43, RGS11, SLK, HGH1, MTREX, USP9Y, CHTOP, WDR1, NCLN, CLPP, CTU2, NAA16, KIN, SDC1, SAP18, KIF4A, BAZ1A, SFXN4, NOL7, SCAF4, NUCB2, DNM2, WDR43, FAHD1, CTSA, MCM5, PMPCB, CBL, GRHPR, VDAC1, RRBP1, WDR13, RCN3, GNAI2, DDX20, GRN, UCHL3, TIMM10, OPA1, COPS4, DDX55, ACOT7, GFPT1, WDR33, ZGPAT, NSA2, TSFM, DDX21, PFDN2, HSDL2, IPO9, FNBP1, GPN1, APEX1, APEH, UBE2O, CUTA, SREK1, MGST2, FKBP4, CDCA2, RCC2, CENPV, RDH11, DTD1, TRIM28, ALYREF, SAR1A, AP1S1, SPAG5, SF3A1, RFC2, ATP5MG, KRI1, IFIT2, THYN1, EZH2, KIF1C, PPP1CB, AP3M1, AP2A1, TTC9C, PGAM5, CSN2, NFXL1, BUD13, PLRG1, SMC2, ETHE1, H2AZ1, DDX46, COA6, PLP2, CTCF, AQR, COPE, HDAC2, KCMF1, SNX2, CDK6, STRAP, THOP1, BMP2K, NSF, EIF3L, EEF1D, TMED5, GLRX3, PAIP2, RAB35, SRP14, URB2, NRBP1, ZPR1, BCL10, SFXN1, ANXA7, VPS28, CLGN, RFC4, PRR11, SMAGP, RAD50, WBP4, LETM1, MYH14, PHIP, XPO5, HERC4, CNBP, FKBP3, POLR2A, DDX23, TRMT61A, BRAT1, ASH2L, HNRNPU, PSME3, GALR1, HMGN3, XPO7, UTP6, TXNL1, FMNL1, GINS3, NIT1, PHC2, UTP20, RAB21, C12orf57, SPCS1, PGM1, RBM25, COPA, RTF2, AFF4, ZMAT2, RRP12, TMED1, FAS, DBR1, NXF1, NSUN2, TOMM20, MYD88, CTBP2, CISD1, PTK7, ASAH1, NCOA5, CDC16, NUTF2, AAAS, SBNO1, ELP1, LLPH, MTUS1, ANXA5, THOC7, RPIA, ABCF3, GHDC, CLU, TIMM44, MRE11, NUDT4, RAB10, TIAL1, P3H1, MED1, PPP1R2, KTN1, UQCRC1, ANO10, TRMT5, UHRF1, PCIF1, NUCKS1, GAN, EP300, RTN1, PMM2, SSU72, SUMO2, CBR1, WAPL, EVI2B, MAPK3, SMC3, ACY1, DCXR, OGFR, MAX, DDX17, VAC14, TPD52L2, RO60, TECR, SMTN, NPLOC4, PKP2, DAB2, RBM26, DKK1, OTUB1, RBM19, SVIL, TUFM, RCC1, RPAP1, CENPF, UBE3A, ERAP1, DDA1, SFXN3, BPNT2, STAU1, DHX36, PELO, C6orf58, PEBP1, ETS1, CLINT1, RPA1, STK26, MT1E, NAA30, SEC62, SRSF2, PATL1, STIM1, ORC2, BNIP2, ITPR3, ZFP91, DOCK4, P4HB, CCT6A, ARCN1, MCCC2, SMAD2, TXNRD1, ARPC3, PCBP2, VIPAS39, UBTD2, PPM1F, TAF10, COX5A, LXN, CNIH4, RALA, SP1, G3BP1, MBNL1, PARK7, PUM1, NOP56, GABPA, TWF1, MED19, AIMP1, CKAP5, LMNB1, LAMB3, RBL1, UTP15, ARRB1, LZIC, PFDN6, XTBD1, TPD52, GCC2, NUF2, MARK2, RTN3, UBR1, IL18, MAP2, DAD1, PLIN2, NKRF, NFKB1, CHEK1, CNN3, GMFB, KDM1A, CALM2, UQCRC2, MGLL, GGH, TJAP1, LAMC1, LSM3, AP3B1, PDPR, CHERP, EDC4, SRXN1, NOP16, CBX3, STX4, PDPK1, NPTN, GOLT1B, TOP1, TPT1, MOB1B, RRP1, PNKP, TFB2M, ISY1, CD55, ATG4B, SRR, UCHL5, MVP, ARFGEF2, PHPT1, RAB9A, CPSF6, WAC, H1-0, KCNIP3, FOSL1, TOE1, SHC1, NMT1, U2AF2, CAPZB, DDX56, CTBP1, HNRNPR, GNA13, TIGAR, ORC3, EIF3D, PRDX6, RIC8A, CUL4B, PDCD5, OGT, SLU7, SPAG1, MINK1, C19orf33, SUMO1, SETD2, PPIC, MAFF, TSPO, KYAT3, RBM4B, CDC40, KCTD5, SNX9, RAP2B, NEXN, BAZ1B, NCBP1, UBR7, CD8B2, FUS, EXOC2, MECR, MMP1, PIN4, ARIH2, HACD3, MEPCE, APMAP, PPP1R3A, EHD2, UBR5, PRDX3, CSDE1, PSMG2, HARS1, DCK, POLR2C, MPHOSPH10, LOXL2, ARPC4, TRIO, UBE2T, OS9, RUNX1, SUMO3, RINT1, PWP1, PAGR1, COTL1, NUDT16L1, H2AZ2, TACO1, VSX2, LSM1, CASP7, NRDC, NDRG3, PKN2, PURA, PLIN3, ELAVL1, WDHD1, AIFM1, CLIC4, SNX1, LAS1L, ARAP1, XRCC5, MAGOHB, FADS2, ASF1A, RCN1, HADHA, NVL, TRAM2, RBM33, ALDH18A1, CISD2, RBIS, ARF6, SKA1, NACA, UBXN8, SCRIB, MDN1, PBRM1, CUL3, MLH1, STT3B, UBE3C, PCBP3, BLMH, MED24, NSDHL, MLKL, CNOT9, TOMM22, TNPO2, SLC30A7, LSM5, NUP50, EHD4, SF3B5, MMP14, NBN, NPM1, RASA1, GPD1L, TPX2, RBBP4, PPP1R12A, HYPK, PPP4C, TRIP6, ARL3, QDPR, ADAM9, DDX1, XRN2, SUPV3L1, NACC1, ISG15, VPS4B, FEN1, PEA15, MT1X, POLR2G, AP1S2, UTP18, CETN2, EMG1, SARNP, XRCC4, UQCR10, EBP, EP400, EHMT2, CPT1A, SNRPD1, SQOR, UBE2C, DLD, BAG6, FUT8, PQBP1, GSDME, ATF2, CIP2A, UFD1, TPR, GGCT, CD99, LDHB, NUP58, PYGB, ADRM1, DECR1, RIDA, ATP5PD, DDX49, SUPT5H, PARP4, XRCC6, BTF3, DCTN3, ADPGK, PCNA, POGZ, COPS7A, CLCC1, ADCY4, COA7, ASNS, EMC3, PFDN5, RTRAF, PPIA, FKBP8, HPRT1, SPG21, RAB5B, COPB2, LIMA1, RAB1B, LACTB, PTCD3, TMTC3, WDR6, COPB1, CELF1, COPS8, RTCB, EPHA2, RAB6A, PTGR2, VEZF1, UBE2I, NOMO3, DCTN4, RHOA, DDI2, NTMT1, APOBEC3H, RBM14, SDSL, MRGBP, DERA, AKT1, RCL1, RAN, INS, ACTN1, ZMPSTE24, PPP4R1, PUS7, DPH5, RRP8, MICOS13, TAOK3, NFYA, BET1, CDC5L, EIF3A, ARPC5, UFM1, TOP2B, NENF, NPC2, LSM2, EED, BASP1, PEX3, MCM3, RMDN3, CCNK, HMGA2, NOC2L, SAE1, CSTF2, PSMD7, MRI1, RBM39, MYEF2, SP100, RAC3, DERL1, TFAM, MSH6, UBE2K, SSRP1, HSBP1, SPIN1, TKFC, NELFB, STT3A, PYCR2, SHOC2, IRGQ, RRAS2, MMS19, YIPF5, GPD2, LMNA, SRSF9, PDCD4, OTUD4, RALB, NUDC, ACAT1, SLTM, RAP1A, UCK2, CLPX, DDB1, STUB1, PCBP1, RIOK2, TTC5, NISCH, CHD1, UBA6, CMC1, RWDD1, GSDMD, FAF1, RNF40, WDR18, PTBP1, RIOX1, COX8A, ATP5PO, TP53, SDHB, MFAP1, PPME1, EIF2D, XPA, COPZ1, STK38, CRIP2, PEX16, XPOT, MYO1C, RBBP7, ARMC6, SERF2, PGM3, ANXA1, NOL10, FADS3, CCDC9, DAG1, ABI1, EXOC8, PPIB, USP9X, ACSL4, FHL3, ENPP1, EIF3M, CENPQ, GAR1, PRPS2, TIMM9, WNK1, ROCK2, PTMA, TOP3A, VPS16, CD47, FMNL3, TCAF1, VBP1, AGTRAP, GIT2, BCCIP, PGK1, MCM7, ACOT1, MTOR, NSUN5, RBM27, LTV1, EMC1, COG4, TSNAX, CCN6, WDR12, LEMD3, AP3S1
Column: 41388_2023_2594_MOESM2_ESM.xlsx-Table_S2-Gene_name2
Caption: While MS has been previously used to identify NRBP**1**  Supplementary tables

Paper: PMC10005955
